Paper: PMC6978363
Source: Rummagene, which extracts columns of genes from supplementary tables. Genes are given as human symbols even where the study used another organism, and not in the table's order.

Column: 41467_2019_14033_MOESM6_ESM.xlsx-Supplementary_Data_3-Unnamed_1
Caption: that pre-treatment with staurosporine (1 μM) prior to 17-AAG treatment elevated the level of **3**  Supplementary Data 3
Genes (60): GSK3B, MAP3K2, CSK, PAK4, PDPK1, MATK, STK38, MARK2, MAP2K4, PRKCD, STK24, TTK, PKN1, PRKAR2B, VRK1, ADK, CCNC, MAPK8, CAMKK2, MAPK12, CCNB2, ALS2, STK4, FER, CDK2, MAP2K7, LYN, AURKA, CDC42BPA, PRKCQ, MAP2K1, MARK3, FECH, PRKACA, IRAK1, CDK5, STK3, MAPKAPK5, MAPK3, CHEK2, OSBPL3, PRKCE, MAP4K2, MKNK1, MAP2K2, AAK1, CDK17, HEBP1, PMPCA, IRAK4, SGK3, PHKG2, PIK3CD, GSK3A, RPS6KA5, CAMK2G, PTK2, BMP2K, GRK2, TNIK

Column: 41467_2019_14033_MOESM5_ESM.xlsx-Supplementary_Data_2-Unnamed_1
Caption: 17-AAG (p < 0.05 (two-tailed student t-test); Supplementary Fig. 8B, 9 and Supplementary Data **2**  Supplementary Data 2
Genes (46): MYL6, DCLK1, ZNG1A, CPS1, ILK, ZMYM3, LRRC47, STXBP2, RPS6KB1, LLGL2, NCAPD2, RPS6KB2, POLD2, AKR7A2, PAIP2, MAP3K20, STK32C, IDI1, EXOSC9, RHOB, RAC1, AFG2A, PPP1R7, COPA, SYTL2, AGL, UNC119B, UCHL5, SMG8, ERBB2, AKT2, RPL15, EIF2B3, MASTL, SMG5, KNTC1, TBCE, TP53RK, FKBP5, ATG7, MSH3, TBCD, RRM2, ZMYM2, NSUN5, GRK2

Column: 41467_2019_14033_MOESM4_ESM.xlsx-Supplementary_Data_1-Unnamed_3
Caption: the HER2 inhibitor TAK-285. Independent experiments were performed testing the effects of TAK-285 at **1**  Supplementary Data 1
Genes (16): DYRK1A, MAPK3, MAPK1, DCLK2, MAPK7, CDC42BPG, CSF1R, CLK2, DYRK3, DCLK1, DYRK1B, EGFR, CSK, CLK3, CLK1, DYRK4

Column: 41467_2019_14033_MOESM4_ESM.xlsx-Supplementary_Data_1-Unnamed_7
Caption: the HER2 inhibitor TAK-285. Independent experiments were performed testing the effects of TAK-285 at **1**  Supplementary Data 1
Genes (21): INSRR, HIPK4, MAPKAPK2, MARK3, IGF1R, MARK4, JAK1, IRAK4, JAK2, MAPKAPK3, ITK, HIPK1, LTK, HIPK2, MAP4K4, HIPK3, KSR2, JAK3, MARK1, MARK2, MAP4K5

Column: 41467_2019_14033_MOESM4_ESM.xlsx-Supplementary_Data_1-Unnamed_9
Caption: the HER2 inhibitor TAK-285. Independent experiments were performed testing the effects of TAK-285 at **1**  Supplementary Data 1
Genes (23): STK24, NEK2, PAK4, NEK7, MAP3K9, NEK6, SRPK3, NEK9, MELK, RPS6KA5, PAK6, STK26, RPS6KA4, STK3, NIM1K, NEK1, PAK2, PAK3, PAK1, MKNK1, MST1, NEK4, PAK5

Column: 41467_2019_14033_MOESM4_ESM.xlsx-Supplementary_Data_1-Unnamed_15
Caption: the HER2 inhibitor TAK-285. Independent experiments were performed testing the effects of TAK-285 at **1**  Supplementary Data 1
Genes (14): TSSK1B, YES1, MAP3K19, TBK1, TAOK2, TNK1, DAPK3, EEF2K, ZAP70, TSSK2, TYK2, STK25, TXK, RPS6KB2
